Paper: PMC6582533
Gene lists read by software from the paper's tables and supplementary files (Rummagene). Names were converted to human gene symbols, whatever the organism studied; row order is not kept.

Column: 13567_2019_Article_663.nxml--Abbreviation
Caption: a significantly higher abundance compared to control animals in colonic content (p < 0.05): alpha-actinin-**4**  Proteins of which the normalized abundance in colonic content was significantly different between control and challenged groupsACTN4ANXA5APOA1FINCHBBMIM1NPMIOV7SODTTR
Genes (8): ACTN4, ANXA5, APOA1, FN1, HBB, NPM1, SOD1, TTR
